Paper: PMC9859782
Source: Rummagene, which extracts columns of genes from supplementary tables. Genes are given as human symbols even where the study used another organism, and not in the table's order.

Column: 41598_2022_Article_22373.nxml--Gene
Caption: ANOVA followed by Scheffe test. Among genes of which the p-value was below 0.05, **1**  Genes with differentiated copy number between populationsADPKHD1L1CLEC4EEEA1MARCKSL1HSBP1L1EFHC1ALKBH1UGT2B31GVIN1SC5DMYO1HZWINTCYP2C36NIF3L1ROPN1L
Genes (12): ALKBH1, CLEC4E, EEA1, EFHC1, HSBP1L1, MARCKSL1, MYO1H, NIF3L1, PKHD1L1, ROPN1L, SC5D, ZWINT
